Paper: PMC3422723
Gene lists read by software from the paper's tables and supplementary files (Rummagene). Names were converted to human gene symbols, whatever the organism studied; row order is not kept.

Column: fphar-03-00152.nxml--GenePlanet
Genes (5): ABCB1, ADRB1, GNB3, ITGB3, KIF6
